Paper: PMC11476325
Gene lists read by software from the paper's tables and supplementary files (Rummagene). Names were converted to human gene symbols, whatever the organism studied; row order is not kept.

Column: cells-13-01656.nxml-Table_2-CDKs
Genes (5): CDK2, CDK9, CDK6, CDK4, CDK1
